Gene lists read by software from the paper's tables and supplementary files (Rummagene). Names were converted to human gene symbols, whatever the organism studied; row order is not kept.

Genes (461): AAK1, ABHD14B, ACAN, ACAT2, ACTB, ACTC1, ACTN4, ADAM15, ADAMTS13, ADAMTS2, ADAMTSL4, ADH5, ADK, AHCY, AHNAK, ALDH9A1, ALDOA, ALDOB, ALDOC, ANGPTL2, ANGPTL3, ANGPTL7, APOB, APOC2, APOC3, APOM, ARG1, ARHGDIA, ARHGDIB, ARPC4, ASL, ATOX1, ATP6V1G2, B2M, B4GALT1, BHMT, BLVRB, C1QA, C1QB, C1QC, C1QTNF3, C1R, C1S, C2, C6, C7, C8A, C8B, C8G, CA3, CAB39, CACYBP, CALD1, CAND1, CAP1, CAPG, CAPN2, CAPZA1, CAST, CAT, CBFB, CBX3, CD109, CD14, CD59, CDH2, CDH5, CDV3, CFD, CFH, CFHR5, CFL1, CFP, CHAD, CHRDL1, CILP2, CKAP5, CLASP1, CLEC11A, CLEC4F, CLIC1, CLTC, CNDP2, CNGA3, CNN2, CNTN1, CNTN4, COL11A1, COL12A1, COL14A1, COL15A1, COL16A1, COL18A1, COL1A1, COL1A2, COL2A1, COL5A1, COL5A2, COL5A3, COL6A1, COL6A2, COL6A3, COL6A5, COL6A6, COL9A2, COLEC11, COLEC12, CP, CPN2, CR2, CSRP1, CST3, CST6, CTRB1, CTSV, CUTA, CXCL6, CYB5R3, CYTL1, DAG1, DBI, DBNL, DIPK2B, DMKN, DNAJC3, DPYSL2, DSC1, DSC3, DSTN, DYNC1H1, DYNC1I2, ECM1, EDF1, EEF1D, EEF1G, EEF2, EFEMP1, EFEMP2, EFHD2, EHD3, EIF4B, EMILIN2, EMILIN3, ENO1, EPB41, ESD, EXT1, EXT2, EZR, F10, F11, F12, F13A1, F7, F8, F9, FABP1, FABP5, FAM107B, FAM3C, FAP, FAT1, FBLN1, FBLN2, FBLN5, FBLN7, FBP1, FERMT3, FGG, FKBP2, FKBP4, FLNA, FLNB, FLNC, FMOD, FN1, FNDC1, FSTL1, G6PD, GALK1, GALNT2, GALNT7, GAPDH, GDI2, GH1, GLRX, GMFB, GMFG, GNAI2, GNPTG, GOLM1, GPC1, GPD1, GPLD1, GPX3, GRB2, GSN, GSTA1, GSTA2, GSTT1, H1-2, HABP2, HAGH, HARS1, HEBP1, HEG1, HGD, HGFAC, HHIPL1, HINT1, HMCN1, HMCN2, HNRNPA1, HPD, HRG, HSP90AA1, HSP90AB1, HSPA1B, HSPA5, HSPA8, HSPB1, HSPG2, HTRA1, IGDCC4, IGF1, IGF2, IGF2R, IGFALS, IGFBP1, IGFBP2, IGFBP3, IGFBP4, IGFBP5, IGFBP6, IGFBP7, ILK, IST1, ITGB3, KLKB1, KNG1, LAMA2, LAMA3, LAMB1, LAMB2, LAMC1, LASP1, LBP, LCP1, LCP2, LDHA, LDHB, LECT2, LEMD2, LGALS1, LGALS3, LGALS9, LGMN, LMAN1, LMNA, LOX, LTBP4, MAN1A1, MAN2A1, MAN2B1, MAPRE1, MAPRE2, MARCO, MASP1, MASP2, MAT1A, MATN1, MATN2, MATN3, MATN4, MEP1A, METRNL, METTL26, MFAP5, MGAT1, MGAT2, MIA, MMP19, MMP2, MMP9, MMRN1, MOB1B, MSN, MST1, MSTN, MT1E, MTAP, MTHFD1, MTPN, MXRA8, MYH9, MYL6, MYOC, NECTIN2, NEO1, NHERF1, NID1, NME2, NOTCH3, NPM1, NPTX1, NRP1, NSFL1C, NUCB1, OAF, OIT3, OLFML2A, OLFML3, OTOR, PA2G4, PAICS, PAK2, PAPLN, PARK7, PCBP1, PCDH17, PCMT1, PCOLCE, PCSK1N, PDAP1, PDCD5, PDCD6IP, PDIA3, PDIA6, PDLIM1, PDLIM7, PEBP1, PFKL, PFKP, PGD, PGK1, PGLS, PGLYRP1, PGM1, PHGDH, PICALM, PKLR, PKM, PLEK, PLG, PLIN3, PLTP, PLVAP, PMM2, POSTN, PPIA, PPIB, PPIC, PPID, PPP1R12A, PRDX1, PRDX2, PRDX6, PRKACA, PROC, PRSS35, PSAT1, PSMD3, PSMD9, PTK7, PTPRD, PTPRF, PTPRS, PTX3, PXDN, PYCARD, PYGL, PYM1, QPCT, QSOX1, RAB11A, RBMX, RBP4, RCN1, RCN3, RECK, REG3G, RELN, RGN, RGS10, RGS18, RNASE4, ROBO1, ROBO4, RSU1, S100A12, SBSN, SCG3, SCIN, SDF4, SEMA3B, SEPTIN11, SEPTIN7, SERPINA11, SERPINH1, SFTPD, SH3GLB1, SLC38A10, SNX12, SNX2, SNX5, SORD, SPARC, SPARCL1, SPINK5, SPON1, SPON2, SPP2, SPTA1, SPTBN1, STAB1, STIP1, STMN1, STX7, SUGT1, SULT1E1, SVEP1, TAGLN, TAGLN2, TAX1BP3, TBC1D16, TF, TGFBI, TGFBR3, THBS2, THBS3, THBS4, THY1, TIE1, TIMP2, TKT, TLN1, TMEM132C, TMOD3, TMPO, TNC, TNN, TNXB, TTR, TUBA4A, TUBB, TUBB4B, TWF2, TXN, UBA1, UBE2N, VASN, VASP, VCL, VIM, VPS25, VWF, WARS1, WDR1, YWHAE, YWHAZ, ZYX
Column: 41467_2022_33410_MOESM5_ESM.xlsx-FBS-Unnamed_2
Caption: targeting to the nanomaterials34. In order to prove whether GDYO can still bind to ITGB**2**  Supplementary Data 2

Genes (97): ACTB, ANGPTL3, APOC3, B2M, BLVRB, C1QA, C1QB, C1QC, C1QTNF3, C2, C8A, C8B, C8G, CDH5, CFH, CFL1, CFP, CLEC4F, COL18A1, COL1A1, COL1A2, COLEC11, CP, CPN2, CSRP1, CST3, DBI, ECM1, ENO1, EPB41, F10, F11, F12, F13A1, F7, F8, FERMT3, FGG, FLNA, FN1, GAPDH, GNAI2, GPLD1, GPX3, GSN, HABP2, HGFAC, HRG, HSPA5, HSPG2, IGF1, IGFALS, IGFBP2, IGFBP3, IGFBP4, IGFBP5, IGFBP6, IGFBP7, ITGB3, KLKB1, KNG1, LBP, LECT2, MAN1A1, MASP1, MASP2, MMP19, MMRN1, MSN, MST1, MYH9, MYL6, OAF, PAPLN, PCOLCE, PLEK, PLG, PLTP, PPIA, PXDN, QPCT, QSOX1, RBP4, REG3G, RELN, RNASE4, SBSN, SPP2, SPTA1, SVEP1, TAGLN, TGFBI, THBS4, TLN1, TTR, VWF, YWHAZ
Column: 41467_2022_33410_MOESM5_ESM.xlsx-Overlapped-Gene_name
Caption: targeting to the nanomaterials34. In order to prove whether GDYO can still bind to ITGB**2**  Supplementary Data 2

Genes (11): APC, DIAPH2, ENAH, IQGAP2, ITGA4, PIK3CA, PPP1R12A, RDX, ROCK1, ROCK2, SOS1
Column: 41467_2022_33410_MOESM16_ESM.xlsx-Figure5-Fig_5b

Paper: PMC9512932
